Paper: PMC11102893
Source: Rummagene, which extracts columns of genes from supplementary tables. Genes are given as human symbols even where the study used another organism, and not in the table's order.

Column: 40643_2024_Article_766.nxml-Table_1-Gene_Name
Genes (6): BCL2, MAFA, MAFB, NFKB1, TLR2, TLR4
